Paper: PMC8520473
Source: Rummagene, which extracts columns of genes from supplementary tables. Genes are given as human symbols even where the study used another organism, and not in the table's order.

Column: ijgm-14-6621.nxml--Gene
Caption: established a co-expression network between these ARlncRNAs and autophagy-related genes (Figures 3A and B, **Table 2**)  Correlation Coefficients of Genes Associated with the Seven lncRNAs Obtained Using TCGA-LUSC DataEIF4EBP1SQSTM1CAPN10TSC2ATG4BHDAC6TSC1ATG2AATG16L2PEX14ATG4AATG2BIKBKBGAPDH
Genes (14): ATG16L2, ATG2B, GAPDH, SQSTM1, TSC2, ATG4A, ATG4B, HDAC6, CAPN10, ATG2A, IKBKB, EIF4EBP1, PEX14, TSC1
